Paper: PMC7442252
Source: Rummagene, which extracts columns of genes from supplementary tables. Genes are given as human symbols even where the study used another organism, and not in the table's order.

Column: pone.0237574.s002.xlsx-GenesIndentified-GENE
Caption: performance [25, 60]. A total of 35 transcriptomic signatures incorporating 1,027 genes were identified (**S2 Table**)  Gene matrix.A matrix of all identified signatures with their corresponding gene composition.(XLSX)  Click here for additional data file
Genes (887): AAK1, ABCA1, ABCA2, ABCE1, ABCG1, ABHD14A, ABLIM1, ACOT13, ACOT9, ACOX3, ACTA2, ACTR2, ACVR1, ADAM10, ADAM7, ADAMTS4, ADAP2, ADGRG3, ADM, AEBP2, AFF1, AGMAT, AGPAT3, AGTRAP, AIM2, AKAP13, ALDH1A1, ALPL, ALS2, AMY1B, ANAPC1, ANKRD10, ANKRD13A, ANKRD22, ANKRD33, ANKRD36B, ANKRD44, ANKS3, ANO2, ANP32E, ANXA3, ANXA5, APC, APOL1, APOL2, APOL6, APP, ARG1, ARHGAP33, ARHGEF19, ARL4C, ARL9, ARSA, ASCC3, ASCL2, ASGR2, ASPHD2, ATF1, ATF3, ATG3, ATOSA, ATP10A, ATP1B3, ATP5ME, ATP6V0A1, ATP6V0E1, ATP6V0E2, ATP6V1G2, ATP8B2, B3GNT8, B4GALT5, BAGE5, BATF2, BCAS4, BCCIP, BCL6, BCLAF1, BEX3, BHLHE40, BIN1, BLK, BMX, BOK, BRSK1, BTBD1, BTBD9, BTN3A1, BZW1, C12orf57, C15orf61, C1QB, C1QC, C1orf54, C5, C6orf47, C6orf62, C9orf72, CAB39, CACNA1E, CACNA1I, CACNG6, CALCOCO2, CALHM4, CALHM6, CALML4, CAPN12, CAPS, CARM1, CASP2, CASP4, CASP5, CCNA1, CCNC, CCNG2, CCR2, CCR3, CCR6, CCR7, CD151, CD1C, CD27, CD274, CD28, CD38, CD3D, CD40LG, CD46, CD5, CD59, CD74, CD79A, CD79B, CDC42SE2, CDK5R1, CDK5RAP2, CDK6, CDKN2A, CDKN2B, CDKN2D, CEACAM1, CERKL, CFAP68, CHFR, CHI3L2, CHMP5, CISD1, CLC, CLEC12A, CLEC1A, CLEC4D, CLEC7A, CLK1, CLTB, CLYBL, CMIP, CMPK2, CMTM6, CNOT4, COASY, COL9A2, COP1, CPEB3, CPQ, CPVL, CREB1, CREB3L2, CREB5, CREG1, CSNK1G3, CST7, CTSL, CTSS, CUEDC2, CWH43, CXCL10, CXCL6, CXCL8, CXCR5, CYB561, CYBB, CYP1B1, CYP2F1, CYP4F3, DAPP1, DBI, DBNDD2, DDHD1, DDIAS, DDX60, DEFA1, DEFA1B, DEFA3, DEFB113, DEPDC5, DESI1, DGAT1, DGAT2, DHRS12, DHRS13, DHRS4, DHRS4L2, DHRS9, DHX29, DICER1, DISC1, DMXL2, DNAI3, DNAI7, DNAJB1, DNAJB6, DNAJC1, DNAJC2, DNAL4, DOCK5, DOCK9, DR1, DRAM1, DTX3L, DUSP3, DYNLT1, DYSF, DZIP1, EBF1, EED, EEF1D, EEF2KMT, EEIG1, EFR3A, EIF3J, EIF4A2, EIF4E3, ELFN1, ENKD1, ENTPD1, EOGT, EPB41L3, EPB41L4A, EPG5, EPHA3, EPHA4, EPS8L2, EPSTI1, ERLIN1, ESPN, ETNK1, ETS1, ETV6, ETV7, EVI2A, EXD2, EYA3, FAM120A, FAM151B, FAM20A, FAM91A1, FANCE, FAR1, FASTKD2, FAT4, FBXO6, FCAR, FCER1A, FCER1G, FCGBP, FCGR1A, FCGR2B, FCMR, FCN1, FCRL3, FCRLA, FDFT1, FFAR2, FGB, FGF14, FGL2, FKBP5, FLVCR2, FOXP3, FRMD3, FUS, FYB1, FZD2, G2E3, G6PD, GADD45B, GADD45G, GAS6, GATA2, GATM, GBP1, GBP2, GBP4, GBP5, GBP6, GCH1, GDE1, GEMIN6, GET4, GJA9, GK, GLCCI1, GLG1, GLIPR1, GLRX, GLS, GNG10, GNG7, GNG8, GOLT1B, GPR141, GPR183, GPR84, GPRASP2, GRAMD2B, GRAP, GRB10, GSTK1, GYG1, GZMA, GZMK, H2AC18, H2AC19, H2AC20, H2AJ, H2BC18, H2BC21, H3C4, H4C11, H4C12, H4C14, HASPIN, HCAR2, HCAR3, HECW1, HERC5, HEY1, HFE, HIF1AN, HIPK3, HIRIP3, HK2, HK3, HLA-A, HLA-DMA, HLA-DMB, HLA-DPB1, HLA-F, HLA-G, HM13, HNRNPH1, HORMAD1, HP, HPCAL1, HPS4, HPSE, HSD17B3, HSP90AA1, HSPD1, HSPE1, HYCC2, ICE1, ICE2, ID3, IER3, IFI16, IFI27L2, IFI30, IFI35, IFI44, IFI44L, IFI6, IFIH1, IFIT2, IFIT3, IFIT5, IFITM1, IFITM3, IFNAR1, IFNAR2, IFNGR1, IFT38, IGF2BP3, IK, IKZF3, IL12B, IL15, IL18R1, IL18RAP, IL1RN, IL4R, IL5RA, IL7R, IL9R, IMMP1L, IMPA2, INHBE, INKA1, INTS13, INTS3, IQUB, IRF1, IRF7, ISG15, ITGA4, ITPRIPL2, JAK2, JMJD1C, JMJD6, KAT5, KAZN, KCNJ13, KCNJ15, KIAA0319L, KIF1B, KLF12, KLF2, KLF3, KLHL25, KLK1, KPNA3, KPNB1, KRAS, KREMEN1, KRT26, KRT72, KRTAP10-12, LACTB, LAIR2, LAP3, LBH, LCE1E, LHFPL2, LHFPL3, LILRA5, LILRA6, LILRB4, LIMK1, LIMK2, LIN7A, LINGO2, LIPN, LMNB1, LMO4, LNPK, LNX2, LPAR6, LPCAT2, LRFN3, LTB4R, LTF, LUC7L3, LY96, LYSMD2, LYST, LZTFL1, MAB21L4, MAFB, MAGEE1, MAK, MALT1, MAN1A1, MAP3K1, MAP3K20, MAP6D1, MAP7, MAP7D1, MAPK14, MATR3, MAZ, MBNL1, MCEMP1, MCL1, MCTP1, MEF2D, MEFV, METAP1, MFGE8, MIB1, MICB, MLKL, MMP9, MOB3A, MOB3C, MORC1, MORC2, MPO, MPZL2, MR1, MRPL35, MRPL44, MRPL47, MS4A6A, MSL3, MSRB2, MTDH, MTHFD1L, MTHFD2, MTRF1L, MXD4, MYC, MYEOV, MYL6, MYOF, MYOZ3, NAE1, NAGK, NAIP, NAT1, NBN, NCBP2, NCF1, NCOA4, NDRG2, NDUFA3, NEDD8, NELL2, NENF, NFAT5, NFKBIB, NFU1, NINJ2, NLRC4, NME8, NME9, NOTCH4, NOVA1, NPC2, NPTN, NR3C2, NRG1, NRXN1, NTN3, NUCLEOLIN, NUGGC, NUP58, OAS1, OAS2, OAS3, OASL, OPLAH, OR10G8, OR9Q1, ORM1, OSBPL10, OSM, P2RY10, P2RY13, P2RY14, PACSIN2, PAGR1, PARP10, PARP14, PARP2, PARP9, PASK, PCBP2, PCDHA1, PCF11, PCGF6, PCMT1, PCMTD1, PDCD1LG2, PDCD6, PDE4D, PDE7A, PDK4, PDXP, PDZD4, PFKFB3, PGA5, PGLYRP1, PGM5, PGS1, PHEX, PHTF1, PIGU, PIK3C2B, PIK3IP1, PIK3R1, PIM3, PKN2, PLAC8, PLAUR, PLCXD2, PLEKHA1, PLEKHG4, PLPP2, PLSCR1, PML, POLB, POLR1E, POMP, PPBP, PPCS, PPM1F, PPP1CB, PPP1R3D, PPP2CB, PRCP, PRDM1, PRKAR1A, PROK2, PRRG4, PSMA4, PSMB10, PSMB3, PSMB9, PSME1, PSME2, PSTPIP2, PTAR1, PTK2, PTPN12, PTPRC, PTPRE, PTRHD1, PTTG2, PUM3, PVRIG, PYROXD2, QPCT, R3HDM1, RAB11FIP1, RAB11FIP2, RAB13, RAB20, RAB24, RAB33A, RAB34, RAB5IF, RAC1, RALB, RANBP2, RAP2B, RAPGEF2, RBBP7, RBBP8, RBCK1, RBM12B, RBM25, RBM39, RBM6, RBMS1, REL, RETN, REV3L, RGCC, RGL4, RHBDF2, RIGI, RIPOR1, RNASEL, RNF181, RNF19A, RNF213, RSAD2, RSBN1, RSF1, RSPH3, RTN1, RTP4, S100A12, S100A8, S100Z, S1PR1, SAMD9L, SATB1, SCAF11, SCARF1, SCO2, SEC23B, SEL1L, SELENOM, SEMA3D, SEPTIN1, SEPTIN4, SEPTIN5, SERPINA1, SERPINB6, SERPING1, SESN1, SESTD1, SETD6, SFR1, SFTPC, SFXN1, SH3GLB1, SIGLEC10, SIGLEC11, SIGLEC16, SIGLEC5, SIK3, SIN3A, SIPA1L2, SIRPG, SLC12A4, SLC16A2, SLC16A6, SLC22A4, SLC25A3, SLC25A38, SLC26A8, SLC30A1, SLC35D4, SLC6A12, SLC7A6, SLPI, SMAD4, SMAD7, SMARCA2, SMARCD3, SMCO4, SMS, SNAP23, SNRPD2, SNX27, SOCS1, SOCS3, SOD2, SORT1, SOWAHD, SOX8, SP140, SPATA13, SPATA22, SPDL1, SPDYA, SPIB, SPIDR, SPINT4, SPOCK2, SPTSSA, SQOR, SRBD1, SRGAP2C, SRGAP3, SRPK1, SRSF3, SSX1, ST3GAL2, STAT1, STAT2, STOM, STOML2, STX11, STX6, SUB1, SUCNR1, SULT1B1, SUMF1, SUMO4, SVIL, SWSAP1, TAF9, TAOK1, TAOK2, TAP1, TAP2, TAPBPL, TAS2R39, TBC1D2, TBC1D5, TCAF2, TCEA1, TCF25, TCF7, TCN2, TCP11L1, TCTN3, TDRD9, TEC, TENT4B, TESPA1, TFAM, TFEC, TGIF1, TIAL1, TIFA, TIMM10, TIPIN, TLN1, TLR2, TLR5, TLR6, TLR7, TM4SF18, TMC6, TMCC1, TMED7, TMEM106B, TMEM121B, TMEM164, TMEM200A, TMEM204, TMEM268, TMEM51, TMEM63A, TMEM8B, TMLHE, TNFAIP6, TNFRSF14, TNFRSF25, TNFSF10, TNFSF13B, TNPO1, TOB1, TPD52, TPM2, TPMT, TRAFD1, TRIB2, TRIM22, TRIM23, TRIM5, TSHZ2, TSPYL2, TUBB8, TXN, TXNDC12, TXNIP, TYROBP, UAP1, UAP1L1, UBA2, UBE2D1, UBE2J2, UBE2L6, UBE2Q2, UBTF, UGP2, UHMK1, URGCP, USB1, USP15, USP16, USP17L2, USP34, USP47, VAMP5, VCPIP1, VPREB3, VPS13B, VPS29, VPS9D1, VSIR, WARS1, WAS, WBP2, WDFY1, WDFY3, WDR1, WDR33, WDR43, WDR83OS, WRAP53, WSB1, WSB2, WTAP, XAF1, XRN1, YAE1, YME1L1, ZBP1, ZBTB18, ZC3H15, ZDHHC19, ZFP91, ZFYVE16, ZMYND15, ZNF124, ZNF148, ZNF254, ZNF296, ZNF329, ZNF429, ZNF438, ZNF451, ZNF516, ZNF525, ZNF624, ZNF644, ZNF669, ZNF679, ZNF792, ZNF91, ZSCAN18, ZWILCH
